Paper: PMC10903937
Gene lists read by software from the paper's tables and supplementary files (Rummagene). Names were converted to human gene symbols, whatever the organism studied; row order is not kept.

Column: 11.nxml-Table_1-Unnamed_0
Genes (13): VAPB DCTN2 MATR3 EIF3D EIF4G2 ATXN2 DCTN1 EIF4G3 VCP FUS EIF4G1 SETX ALS2

Column: Supplemental_Figures.pdf-23-FLP-In_293
Genes (7): FBXO7 ALDOA PRRC2B SFPQ SEC16A HTT CDKN2A

Column: Supplemental_Figures.pdf-23-SH-SY5Y
Genes (6): SEC16A PQBP1 CIRBP PRRC2B IPO4 CCDC77

Column: Supplemental_Figures.pdf-24-ATXN2; Supplemental_Figures.pdf-24-ATXN2_1
Genes (12): ATXN2L LSM14B CNOT8 FASTK WDR62 DDX5 ILF3 CELF1 STAU1 LARP4B MATR3 IGF2BP3

Column: Supplemental_Figures.pdf-24-ADAR
Genes (11): EDC3 TARDBP TRIM2 PFN2 SAMD4A SFPQ UPF3A SPATS2L PTBP1 HTT TNRC6A

Column: Supplemental_Figures.pdf-24-AGO1
Genes (13): FUBP3 DDX1 GIGYF2 GSPT1 FUBP1 CCAR1 DHX9 CIRBP DDX6 ALYREF FUS BRF1 ELAVL2

Column: Supplemental_Figures.pdf-24-hnRNPM
Genes (18): RPS6KA3 RTCA TIA1 PUM1 STAU2 MSI1 NONO LARP4 PTK2 RBM4 OGG1 PQBP1 PRKRA PUM2 MSI2 KPNA5 TIAL1 QKI

Column: Supplemental_Table_3.txt--Unnamed_0
Genes (206): C6orf120 RNF24 SNTB1 RFXANK TUBB4B LRRC45 ZBTB46 TRIM28 HSD17B12 FOXD2 BMP8B TKT ZEB1 MNS1 RPS16 BORA JAM3 RPS27 NUDT15 MAGI3 RABL6 SLC25A21 AFG3L2 RELL2 CLN5 NHP2 SLC25A4 CDC37 H3-3A PPP2R3C C14orf119 DIS3 ATXN3 HDDC2 SNAP47 CCN6 FASN CCDC39 UTS2 GPM6B LRRC37A WBP4 SPTBN5 LRRC34 OBSL1 MYH9 SPAG16 LDLRAD2 DHX8 WDR24 TMEM184A MRPS22 GRIN1 SPART ARRDC1 ZRANB1 GLO1 CARHSP1 HOXC8 PM20D2 TMEM220 PHC3 MT-ND1 MTMR7 ACTL6A COL4A2 CFAP157 MT-ATP6 CTU2 SH2D7 RAB40A NEK5 RPL41 CUL9 PLXNB2 HOXB6 MKI67 MLLT10 SUPT16H GNAL RPL31 MT-ND6 DHRS1 HNRNPL ZSCAN30 CCDC152 GOLIM4 HCFC1R1 FHOD3 MCRIP2 DENND4C LHX4 SLC51A LXN LHFPL5 ACVR2A KAZALD1 EPHA1 PTMS ELMOD3 SYT15 CALR PIK3CA PRKCH PTPRG GCC2 SYNM SMS DOP1A EMC10 ECE2 HNRNPUL1 SDR39U1 ENOSF1 WDR88 TTLL2 PRORP IFT80 GK SPTAN1 H2AZ1 HPRT1 MAGIX C12orf57 RABEP1 COCH TEX2 MIER3 BCL2L2 PKN1 TNFSF13 ZNF711 WDR90 CLDN10 RSPH9 SMAP1 SPC24 KDM1A ALG1 DSE NFE2L3 BASP1 HEBP2 SRPRB SIX5 CFAP57 HOXA11 BAZ1A HSBP1L1 TUBB1 EFNB2 RPL32 TSC2 SNRNP35 NOL7 PTP4A1 ZNF24 NINJ2 LTO1 SLC19A1 TRIM59 KRT18 MAP3K4 CACNA1D LIG1 FAM219B RPS21 EPB41L3 GPR39 UQCC2 SLC5A10 IMPDH2 AP2M1 KRR1 COL4A1 ACAT2 SIM2 GOLGA7B PLP2 HMGN2 NAALAD2 GLT8D1 PIP4P1 TIAM2 MRAP C6orf89 TBPL1 H1-0 CD2AP SMC4 EML2 HIF1A LTBP2 ERICH6B RAB23 PSMD8 SLC22A23 WTAP BRD7 ARGLU1 PAX6 TRIM13 SEC63 BRAF SRFBP1 ABHD16B

Column: Supplemental_Table_4.txt--Unnamed_0
Genes (367): C6orf89 HDAC1 WDR37 PMCH TFAP2E NEFH B4GALT3 MTHFD2 SCLT1 WDR90 PHACTR1 ACAP1 PDZD8 MRPS22 PTMA ZNF862 PPOX RETREG3 NODAL TMEM198 NFKB2 GDF9 WDR33 BIN3 SLC9B1 HSPG2 MVK C12orf60 MMP23B STAP2 NCAPD2 TTC16 IFT20 KBTBD4 SNRNP25 TMEM100 TIGD7 SARNP EPX IFIT3 RUNDC1 GRPEL2 HSD17B6 CENPL STK24 ZNF276 ZNF532 FAM184B RMDN3 CCNI2 PMEL SLC26A1 GAL PAQR4 TOM1L2 CIMIP2A LRRC59 SLC29A4 TAGLN RTRAF TMOD3 MYO15B INO80E RMDN1 CENPN SPC24 HEXIM1 EIF4B ANKDD1A SPOUT1 TMEM179B LDLRAD2 CCDC188 GALNTL6 NBPF9 C1orf198 ALDH6A1 IFT80 C1QBP PMS1 TSTD2 HPCA DNAAF19 TSEN54 SLC25A25 PAX6 C9orf43 CYP11A1 NAALAD2 CMC1 DAZAP2 PRPF39 STAB1 SELENOP MYO5B DNAJB1 RALGAPA1 UFC1 SPTAN1 KPNA1 MCF2L2 C6orf52 LTO1 WDR24 H3-3B SCN8A TBX2 PTGIR KIF7 DCAF6 RINT1 DIPK1B ACTN4 HS6ST2 COL5A1 DIPK1A ENOSF1 PTGES3 NDEL1 PPAT HNRNPAB TCP1 SREK1 NAV2 FAM3A CCDC120 FOLR2 GRIN2C RAG2 BOC SEPTIN11 BAG4 ATP2A1 MMACHC COL3A1 PLD4 IQCC CYB561A3 AP2A1 ARMC5 SLC25A4 GPN3 RTL1 CEACAM1 KLC1 DLK1 ARPC4 DNAJC2 CCDC28B COL6A2 ZDHHC24 LRRC42 TRIM14 UTP23 RPE SLC35B4 CHGB FADS2 ESRRA TRIM59 ZNF529 XYLT2 ITSN2 ARSB SPG7 BMPR1B GPC2 ZNF789 ATP8B4 PEX6 EME1 ADCY3 ZNF646 EIF4ENIF1 ELL3 CLCC1 PSMD1 PAXBP1 ZFP28 CLDN4 TUBGCP2 NCAPG BASP1 ZNF232 CFAP57 ANKRD61 INTS11 SPINT1 ANKFY1 CLBA1 INF2 POLG EXOSC9 OAZ2 SKI ZNF891 RETREG1 MTERF4 OBSCN HIRIP3 NRG4 APBB3 SH3BP5 HMGN2 SVIL NCOA3 LCORL SLC6A2 PRAP1 GLS2 CLU CFAP44 ATP5PB IFT46 WDR74 SMTNL1 SPATA46 TRIM13 CCDC24 TRIM52 PAPLN GAPDHS SNW1 LRRC41 QRFP NHSL3 CD37 CTSA VRK2 GNG13 EIF2S2 C6orf120 SON B4GALNT1 MLX MT-ND2 ITFG2 SLC22A23 BCL2L11 FANCD2OS SLC25A11 HNRNPA2B1 NDUFB11 FADS1 ISLR2 DIS3 HIF1AN ITGAE CEP83 ACSM4 INTS8 RBM12B PSMD7 FAM186B LBHD1 SARDH RUFY2 CIAO3 ARSG MARCHF11 MFSD6 PHKA2 BBIP1 TBPL1 GLYCTK ELMO3 ITGB3BP FBXL13 TLDC2 LMOD1 BICDL2 PRCD HSPE1 SIDT2 KATNAL2 PXN RNF213 RET MARCHF7 FANCC SCO2 ZNF562 MT-ND6 MATCAP2 FAR2 ZC3HAV1L AKAP9 ALOX12 MRPL43 CREB3L4 MAPK7 TEFM NKIRAS2 EZR PPP1R12B DARS2 PRR29 KMO MKI67 BTBD1 ANKS1B VIM PEX1 SFT2D3 RNF214 DCBLD2 DNAH11 MRPS27 RPL30 PCSK6 VSIG2 PIN4 ROR1 PKMYT1 VCF1 PCGF3 FXR1 CNNM4 TOR1A C19orf81 IL24 UBXN1 FDPS CACYBP ZNF7 MLST8 TEX9 CDKL1 UBXN6 RHEX FSD2 NME7 CRIPT GSE1 TBCE GABPA ZBTB46 BANP EVC PCSK7 MT-ND1 SLC28A2 DUOX1 RAD1 ATF5 ANKRD49 FEM1B LPIN3 IGF2 CHAF1A PRSS54 SCYL3 CEP44 JAM3 RAD9A EXOSC10 BSCL2 CACNB2 HDAC7 ZNF487 LCTL WDR73 TRMT13 FAM149B1 NLRC3 DERL2 MASP2
